Paper: PMC5532371
Source: Rummagene, which extracts columns of genes from supplementary tables. Genes are given as human symbols even where the study used another organism, and not in the table's order.

Column: 41598_2017_Article_6754.nxml--Gene_ID
Caption: We hypothesized from our observations that crucial targets of miR-**1**  Target identification using target prediction algorithmsmiR-199a-5pTargetScan1ABCA1AFTPHAP1G1ARHGAP21B3GNT1CAV2CCDC88ACDC42FN1GANABHSPA5LARGEMINK1MTORNAA25PDE4DST6GAL1SULF1TGIF2TMED5UBAP1
Genes (20): ABCA1 AFTPH AP1G1 ARHGAP21 CAV2 CCDC88A CDC42 FN1 GANAB HSPA5 LARGE1 MINK1 MTOR NAA25 PDE4D ST6GAL1 SULF1 TGIF2 TMED5 UBAP1
